Source: Rummagene, which extracts columns of genes from supplementary tables. Genes are given as human symbols even where the study used another organism, and not in the table's order.

Genes (8): IL10RA, CCL1, CCR7, GAPDH, CCR1, CCR2, CCR4, CXCL10
Column: fimmu-08-00620.nxml--Gene
Caption: < 0.01 was observed in cell surface receptors (TRAJ 14, IL10RA, and TNFR) (Table **5**)  Top 10 gene list DEGs that appeared only in P-derived Tregs based on Venn diagram analysisCCR7CCL1CCNB2ANLNIL22GAB2TRAJ14TNFRSF11AIL10RAHIST1H2BG

Genes (8): CCNB2, TNFRSF11A, CCR7, IL22, CCL1, GAB2, ANLN, IL10RA
Column: fimmu-08-00620.nxml--Gene_symbol

Genes (51): ESPL1, CXCR5, KIF23, KIF20A, CD74, AREG, POLR3B, GPR183, DUSP4, IL12RB2, IL22, LTA, SEMA7A, GBP1, IL10RA, IRS2, CXCR3, UBC, SELL, CSF2, TNFRSF11A, CD83, IL26, CCR4, ANLN, CARMIL1, CEP55, CXCL10, HCFC1, CFI, TNFSF4, CCNB2, EBI3, IL18R1, GAB2, MT2A, INCENP, IL18RAP, BRCA2, IRF4, CDC6, PLK4, E2F8, CCL1, TXNIP, ALYREF, YME1L1, PRC1, IFNG, CCR7, KPNA2
Column: Data_Sheet_4.XLSX-summary_P_vs_10052016_log_2_Fin-Gene_Symbol
Caption: Click here for additional data file

Genes (385): BUB1, MXRA8, ASPM, MTBP, HELLS, CDC6, H3C7, TMEM181, CCR4, PCNA, GPR55, KIF23, APEX1, ALDH18A1, STAT1, H2BC14, PTPN7, CDC14A, DIAPH3, GINS1, SKA1, H1-2, MCM2, DTL, TGFBR1, MYL9, CKAP2L, TTF2, DNMT1, NLRP1, GDPD1, TNFRSF11A, SUV39H2, DEPDC1, CXCR5, YPEL2, E2F7, TYMS, SLC29A1, XRCC2, EME1, CENPW, NASP, DEPDC1B, PSAT1, NUSAP1, PPP2R5C, GNPNAT1, CALCOCO1, CDT1, MXD1, MASTL, CD83, CDC20, ZMAT3, ASF1B, AURKB, TNFRSF8, SNAP25, ABCA1, PPFIBP1, CCNB2, EXOSC5, ELAPOR1, FOXM1, DGKE, G0S2, USP46, MTCH2, ALYREF, SRR, H2AC21, CIP2A, BDH1, CDC45, MCM3, PIK3IP1, INCENP, TTK, WDHD1, SHCBP1, TOP2A, KAT2B, CCT5, OXCT1, CSF2, FEN1, NCAPH, H2BC26, TXNIP, SPAG5, VAMP4, GEN1, IL12RB2, CLSPN, FASLG, KLF2, YPEL3, ARRDC3, PKM, BATF3, ACAT2, YME1L1, CCNE2, SEH1L, NFIC, KLHL2, CENPE, SGO1, NACC1, GINS2, IL18RAP, TASL, HCFC1, ENPP2, GAB2, CD86, RASA3, NCR3, ORC1, PLK2, GINS3, IRF4, CXCR3, FAM111B, RAD54L, C1QBP, SRM, RAD51C, KNL1, IKZF3, CENPF, KIF4A, APOD, MCM5, CARMIL1, MCOLN3, LMNB1, KIF24, STK38, SLC7A11, STIL, TOMM40, RAD51, SFXN2, PHF19, WDR76, ANXA1, PTGER2, MCM7, LTA, FANCD2, DNA2, IFNG, ESCO2, HAVCR1, SNED1, DUSP4, TIPARP, KLHL24, CDKN3, PHF1, FANCI, NUF2, SPDL1, DLGAP5, GBP1, GIPR, TROAP, UBC, E2F8, CDK1, CD74, CENPI, KIF18A, LCLAT1, ARHGEF39, MKI67, CEP55, TK1, SLC43A2, NEIL3, CKS1B, DHCR24, HMMR, TBC1D4, TRIB1, RPIA, CCNE1, PSMC3, SMC1A, TRAP1, SLC43A3, CTHRC1, UBE2C, ERN1, KIF11, FGFR1OP2, FANCM, EZH2, UHRF1, BRIP1, POMP, KIF18B, CCDC69, TIMD4, IL26, TNFSF4, RAN, PRR11, RCBTB2, DNAJB4, GNLY, IL10RA, EXOC6, AREG, TIAM1, HSD17B10, IL18R1, SACK1D, H3C8, PPIL1, MCM10, EBI3, HASPIN, RFC5, TACC3, MT2A, NCAPG, RBBP8, MYBL2, CDCA3, CENPH, ODF2L, CHRNA5, PLK4, WDR18, FAXC, RPF2, CAD, CAPN7, CCNB1, RNASEH2A, DDX39A, PAK1IP1, GPR183, TKTL1, NCAPG2, C11orf21, PTGER4, TUBB4B, HJURP, NDC80, POLQ, IRS2, SNX10, ZWILCH, SMC2, SNRPD1, EXO1, POLR3B, GTSE1, CCNA2, RFC4, GMNN, KPNA2, SCD, MT1F, SEMA7A, AIMP2, BORA, MTHFD1, ZWINT, PATL2, DPP3, MYBL1, IL22, TP63, NDC1, RPS27, TOE1, MCM4, SPC25, CCL1, BCL9, DENND5A, PSTPIP2, CCNA1, YEATS4, SKA3, BIRC5, DGKI, TAF9B, LRFN1, KIF20A, NOLC1, KIF15, SORL1, FZD6, TRIP13, CDCA8, CD55, SUV39H1, CFI, PRC1, CXCL10, CENPP, CDC25C, DSCC1, MRTO4, OARD1, POLA1, TCF19, CDCA5, SCCPDH, SLC7A5, KIFC1, PRNP, UTP4, SNRPA, CHAF1B, CCDC6, ESPL1, LDHA, UBE2T, CDCA2, TIPIN, ANLN, H2AC8, CDCA7, TMEM140, NEK2, MYH10, LRRCC1, BRCA2, ATAD5, TPX2, RUVBL2, RRM2, TIMELESS, GSDMB, CCNF, PAICS, MYB, CHAF1A, CHEK1, MAD2L1, SELL, FARSB, ANP32E, WARS1, H2AC20, PCLAF, KIF14, MCM8, CCR7, RFC3, KIF2C, CDC25A, GPCPD1, SPC24, SCFD2, CLN6, RAD51AP1, MELK, HK2, DCLRE1B, DPEP2, ECT2, PHGDH, ALKBH3, PLK1, UTP20, PTGFRN, H1-5, PDE9A, GPR18, PBK, MBNL3, CENPO, TICRR, CENPN, H3C11, ORC6, CSGALNACT2
Column: Data_Sheet_2.XLSX-summary_P_vs_10052016_log_2_Fin-Gene_Symbol
Caption: Click here for additional data file

Genes (384): DEPDC1, MCM8, INCENP, E2F7, ZDHHC14, SNED1, FIBP, FANCI, ADHFE1, UBE2T, ZNF283, MCM5, SNRPD1, SCAMP5, ARHGAP11A, TRIP13, ABI3, PRDM8, ANKRA2, SPDL1, BUB1, ECT2, HMMR, RCBTB2, ORC6, H1-5, ZDHHC12, PARP9, CALCOCO1, DDX39A, ARHGAP31, CDCA8, GDAP1, ZMAT3, FAM111B, KNL1, PTGFRN, MCM3, FBXO5, SLC16A6, ZWINT, MUC1, CENPN, WDR76, GEN1, H2AC8, RNASET2, SLCO4A1, WDHD1, SLC7A11, FGFR1OP2, ZNRF1, H4C13, COMMD4, NRIP3, IKZF3, ZNF766, WSB2, H2BC12, TM6SF1, CDK1, RRM2, CIP2A, IL10, LMNB2, SCCPDH, ZC3H6, ZNF441, TOP2A, IRF4, NEIL3, TUBB4B, CDCA3, NDC80, AREG, KIF5C, SPC24, TIMELESS, TSC22D2, SLC25A36, CLIP4, H4C4, CCNB1, OXCT1, NEK2, KLF11, FCER1G, MPHOSPH8, PCMTD2, MYBL2, DAPK2, MCM10, H1-2, FEN1, GIMAP8, H3C2, BCL6, PCID2, CD86, TNIP3, CABLES2, GMNN, MCM7, PATL2, ZC3H12C, WSB1, PLEKHH2, FANCA, GSTM3, ORC1, UHRF1, KIFC1, GPCPD1, LPGAT1, ZBTB41, GSDMB, TOX, SPC25, PIK3IP1, CENPO, ARRDC3, PDCD1, GBP1, KIF11, TTK, CKAP2L, GNLY, HELLS, CENPI, DAZAP1, SOCS3, CCNF, ADAM19, DHCR24, TRIB1, ZNF875, APOLD1, ZFAND1, MBNL3, TYMS, SLC7A5, TK1, HAVCR1, EZH1, ODF2L, DTL, CLN6, EPAS1, H2AC21, NCAPG, PSMC3, H3C8, ZBTB25, AIMP2, RFC3, ATAD5, UBALD2, RNASEH2A, SLC43A3, HJURP, GABARAPL1, MXRA8, LAG3, LRRC59, UBASH3B, FOXM1, CENPP, NACC1, CD74, PDE7B, PGGHG, ETV7, CDC25A, RAD51, ABCA1, POLE2, SORL1, PLK1, HLA-A, CCR1, MTCH2, IFNG, GINS1, RSL24D1, OARD1, CDT1, HASPIN, PDK4, DGKD, CCNE2, NUF2, STC1, SUV39H1, TIMD4, LMNB1, C1orf52, XRRA1, ASF1B, SGO1, H3C7, CLEC2D, PPP2R5C, GPATCH2L, MCM2, PIGL, KLHDC1, CDC20, TMEM140, HPGD, KLHL24, WDR18, DEPDC1B, TSC22D3, EGFL6, PCNA, CDC45, CCR2, ARID5A, CAPN7, CEP55, ZMYM2, ZNF248, DUSP4, YPEL2, STIL, BRIP1, GINS2, TOE1, SKA3, DSCC1, WDR5B, EMC10, SKA1, TACC3, ZDBF2, SPAG5, TPX2, PTGER2, TMEM71, NCAPH, CHAF1A, CCDC167, TRPS1, SHCBP1, CENPF, C17orf67, DOT1L, GALNT3, KIF2C, SRM, NT5DC1, CDCA2, ZNF83, CDKN2C, PLK2, GDPD1, KIF20A, H2AX, ICAM1, EME1, NLRP1, ANLN, NSUN7, CENPE, FAM117B, TOMM40, RAD51C, ITGAX, TCF19, BIRC5, MELK, CLSPN, CDCA7, CDKN3, RFC4, WDR19, PPIL1, NKG7, H2BC14, EVI2A, MYLIP, IL2RA, PBK, YME1L1, NUSAP1, UBE2C, KIF18B, IRS2, GTSE1, POLA1, KIF4A, MPDU1, MKI67, TRPC1, DPEP2, FAM8A1, H2BC26, MT2A, RAB38, MCM4, DNMT1, TIPARP, SGCB, ANKZF1, GIPR, THOC6, NCAPG2, MTHFD1, BATF, KIF23, CHAF1B, BMP2K, CDC6, CCNE1, DIAPH3, NOTCH1, POLQ, HCFC1, SBNO2, E2F2, SELL, PRC1, FANCD2, LRFN1, PRR11, ZFP90, EZH2, CCNB2, TNFRSF8, SESN1, WDR62, DGKI, E2F8, CDCA5, POLR3B, ESPL1, H3C11, RGS2, CXCR3, PLK4, TICRR, RAD54L, PHF19, DNA2, ACAT2, TST, CCNA2, CXCL10, CHEK1, SYTL3, SACK1D, XRCC2, H2AC20, CENPW, TXNIP, NCR3, TP73, CNP, DLGAP5, KIF14, ASPM, CYP2R1, SFXN2, AURKB, KIF15, TSPYL2, NABP1, PKMYT1, CCR4, PNRC1, ESCO2, DPP3, C1QBP, EXO1, EXOC6, TP53INP1, KPNA2, ARHGDIA, RPS27, HSD17B10, TROAP, HNRNPU, ZNF138, PEAK3
Column: Data_Sheet_1.XLSX-Summary_CRC_vs_N_10052016_fold-Gene_Symbol
Caption: Click here for additional data file

Genes (36): CXCR3, SELL, KIF20A, INCENP, GBP1, CDC6, IL10, CCR4, SBNO2, H2BC12, CXCL10, E2F8, SCAMP5, HLA-A, AREG, CCR2, PCID2, KPNA2, TXNIP, IRF4, IRS2, DUSP4, SOCS3, MT2A, YME1L1, IFNG, CEP55, CD74, PRC1, CCR1, POLR3B, PDCD1, BATF, KIF23, ESPL1, IL2RA
Column: Data_Sheet_3.XLSX-Summary_CRC_vs_N_10052016_fold-Gene_Symbol
Caption: Click here for additional data file

Paper: PMC5447675
